Paper: PMC3778509
Source: Rummagene, which extracts columns of genes from supplementary tables. Genes are given as human symbols even where the study used another organism, and not in the table's order.

Column: ncomms3433-s2.xls-Sheet1-Supplementary_Data_1_Positively_selected_genes_identified_in_the_tiger_genome
Caption: Supplementary Data 1Positively selected genes identified in the tiger genome
Genes (175): AADACL2 ABCA6 ACTL10 ACTN4 ADGRG3 AGFG1 AHCY ALS2CL AP2A2 ARHGAP10 ARRDC1 AS3MT ATP8B2 AURKB C5orf22 CA5A CA9 CALCOCO1 CBR1 CCDC121 CCDC171 CD1C CDC7 CEP41 CHRND CLIC1 CLTB CNPPD1 COMMD9 CPEB4 CRYAA CRYGB CTDSP1 CYP2D6 CYSRT1 DACH2 DBNDD1 DPF1 DPYSL4 DSG2 EBNA1BP2 ELF4 ELOVL2 ESRP1 ETV7 EXOG FAXC FMO1 FOXP3 FRZB GAB3 GABARAP GAS2L3 GCM2 GCN1 GDAP2 GHRH GPA33 GPR37 GPRC5C H1-5 H1-6 H4C12 H4C13 HDAC5 HK2 HNRNPM HPF1 ILRUN IMPDH1 INO80C IRF9 ITGA2B IYD KCND1 KCTD17 KRT31 KRT79 LASP1 LIMD2 LONRF2 LRRC10 LSM2 MARK3 MED8 MOV10L1 MRS2 MTX2 MYH7 MYO1A MZT1 NAP1L4 NAPRT NDC1 NECAP2 NIT1 NLRP10 OR10Q1 OR1J4 OR2A1 OR7C1 OSBPL3 OVOL1 PAQR9 PCP2 PCSK1 PDCL PDS5A PEF1 PIGA PIK3CB PKD2L1 PLCB4 PLD3 PLEKHS1 PML POLD3 PSMC3IP PTAFR PTMA PYM1 RAB11FIP3 RASGEF1C RETREG3 RIC8A RLN2 RNF6 RPS6KB2 SAA1 SAYSD1 SEL1L2 SF3B1 SHANK2 SHISA4 SHKBP1 SIGMAR1 SLAMF6 SLC8A3 SLC9A9 SNX15 ST18 STK26 STXBP5 STYXL1 SUDS3 SWAP70 SYAP1 SYTL2 TACO1 TBC1D21 TFDP1 TMBIM6 TMEM144 TMEM63C TNFSF13 TNNC2 TPM4 TREX1 TRIM65 TSPAN32 TSPAN4 TTC21A TYR UBE2A UBQLN3 UBXN10 URB2 VBP1 YJU2B ZBP1 ZDHHC7 ZMYND12 ZNF138 ZNF507 ZNF621
